Gene lists read by software from the paper's tables and supplementary files (Rummagene). Names were converted to human gene symbols, whatever the organism studied; row order is not kept.

Genes (27): ABCE1, AP1G1, ARHGAP6, ASIC4, ATP2B2, BAMBI, BANK1, BRINP2, CFAP65, CHD8, CIITA, CR1, CYP27A1, DNAJC19, ERCC6, GANAB, GBP4, MUC5B, MYO10, NDE1, SAA2, SGPP2, SLC35G5, SMAD4, SNUPN, VCX2, WWP1
Column: tp201630a.nxml--Gene
Caption: the literature, 19 DN SNVs (12 nonsynonymous, 7 silent) were confirmed by Sanger sequencing (**Table 1**)  Summary of confirmed de novo SNVs from exome sequencing in 17 OCD parent triosSNUPNATP2B2DNAJC19CYP27A1WWP1ERCC6GANABCCDC108BANK1MYO10GBP4FAM5BCR1SGPP2ACCN4VCX2CIITAAP1G1BAMBINDE1SMAD4MUC5BARHGAP6CHD8ABCE1SLC35G5SAA2

Genes (14): ABCE1, AP1G1, ATP2B2, BAMBI, BANK1, CHD8, CR1, ERCC6, MYO10, NDE1, SAA2, SMAD4, SNUPN, WWP1
Column: tp201630x2.docx-3-Protein_node; tp201630x2.docx-4-Protein_node
Caption: Click here for additional data file

Genes (56): ADCY8, ARHGAP15, BAMBI, BCAP31, BTBD3, CAMTA1, COL1A1, CPEB4, CXCL9, DHX58, DLD, DLGAP1, DPY19L4, EFNA5, FCGRT, FGF21, FYB1, GNAL, GRWD1, HAS1, KRT32, LIFR, LRSAM1, LUC7L3, MPRIP, NARS1, NIBAN2, NOMO1, NOS1, NOSIP, NSG2, NUCB1, NXPH3, OPRD1, PDE4D, PIWIL2, PLK2, POP1, PRMT1, QTRT2, RAI14, RASIP1, RPL12, RPS11, SAFB2, SPAG9, STXBP1, SYN1, TNFRSF25, TRIM31, TSKS, TSPYL1, TUBA1A, TXNL1, TYMS, UBE4B
Column: tp201630x7.xls-Table_S6-seed_genes_GWAS_I_Stewart_et_al_2013
Caption: Click here for additional data file

Genes (19): CDH10, CUBN, DCC, EREG, EYA4, IL7, JPH4, KIF16B, LRPPRC, MEIS2, NSMCE2, PEX5L, PPM1B, SEMA4D, SLIT3, SORBS1, TBL1XR1, ZFP64, ZNF8
Column: tp201630x7.xls-Table_S6-seed_genes_GWAS_II_Mattheisen_et_al_2014
Caption: Click here for additional data file

Genes (320): ABCE1, AKT1, AP1AR, AP1B1, AP1G1, AP1M1, AP1M2, AP1S1, AP1S2, AP2B1, AP2M1, APBB2, AR, ARF1, ARFRP1, ARL5A, ARL5B, ARRDC1, ASH2L, ATF2, ATF7IP, ATN1, ATP2B2, BAMBI, BANK1, BAZ1B, BRCA1, BTBD8, BTRC, C1QA, C3, C4A, C4B, CALM1, CALML3, CAMK2D, CAMK2G, CD55, CD59, CEBPB, CEBPD, CHD7, CHD8, CHEK1, CHEK2, CITED1, CLCN5, CLINT1, CLTC, CNKSR1, COL4A1, COPS5, CPSF6, CR1, CR2, CREBBP, CSH1, CTCF, CTNNB1, CYFIP2, DACH1, DAG1, DAXX, DAZAP2, DCC, DCP1A, DCP1B, DDB1, DIDO1, DLG1, DLG2, DLG4, DLX1, DLX4, DNAJB2, DNER, DVL1, DYNLL1, ECPAS, EEF1A1, EID2, EIF2AK4, ENO2, EP300, ERBB4, ERBIN, ERCC5, ERCC6, ERCC8, ESR1, ESR2, EWSR1, FBLN1, FBXL15, FBXO30, FBXO34, FHL1, FHL2, FHL3, FN1, FOXG1, FOXH1, FOXO1, FOXO3, FOXO4, FSTL3, FUT4, GATA2, GCNT3, GLI3, GPNMB, GTF2E2, GTF2H1, H2AC4, H2BC3, H3C1, H4C1, HDGF, HDLBP, HERC5, HGS, HMG20A, HNF4A, HOXA11, HOXA9, HOXC8, IL2RG, IL6R, ILKAP, IRF7, ITGB1, ITGB3, ITGB5, ITK, ITPR1, ITPR2, JUN, JUNB, JUND, KIF13A, KLF2, KLF5, KPNB1, LAPTM5, LEF1, LYN, MACROH2A2, MAP1A, MAPK1, MAPK13, MAX, MDM2, MED15, MEF2A, MEX3B, MYO10, MYOD1, NAT8, NDE1, NECAP1, NECAP2, NEK6, NELFCD, NF1, NFE2, NHERF2, NKX3-2, NLK, NOTCH4, NR0B2, NRAS, NUAK2, NUP214, OCLN, OTUB1, PAFAH1B1, PAFAH1B2, PAK1, PAPPA2, PARD3, PARP1, PBK, PDZD11, PEX5, PHF20L1, PIAS1, PIAS2, PIAS3, PIAS4, PLA2G10, PLK4, POLR2A, PRKAA2, PRKAR1B, PRKAR2A, PRKCA, PRPF40A, PSG2, PSG9, PSMD11, PTEN, RAB13, RAB25, RAB2B, RAB34, RAB38, RAB3B, RABEP1, RAC2, RALA, RASA1, RASD2, RASL12, RBBP5, RBL1, RELA, RFX1, RHEBL1, RHOD, RHOG, RHOJ, RIPK2, RMND5B, RNASE2, RNASEL, RNF11, RNF138, RNF14, RPL17, RPL28, RPS27A, RRAS2, RSPH14, RTN4, RUNX2, SAA2, SASH3, SELENOF, SERPINA1, SKI, SKIL, SKP2, SMAD1, SMAD2, SMAD3, SMAD4, SMAD5, SMAD6, SMAD7, SMAD9, SNIP1, SNRNP70, SNUPN, SOX12, SOX30, SP1, SPART, SPTB, SPTBN1, SQSTM1, STAT1, STK11IP, STK35, STUB1, SUMO1, SUMO2, SYNRG, SYP, TCTA, TDG, TENM3, TFAP2A, TFE3, TGFB1I1, TGFBR1, TGFBR2, TGFBRAP1, TGIF1, TM9SF2, TNNT3, TOB1, TOP3B, TP53, TP53BP2, TP63, TRAP1, TRIM33, TRIM35, TSSK3, TUBG1, UBA52, UBASH3A, UBB, UBC, UBE2I, UBE2L3, UBE2Z, UHRF2, USB1, USF1, USP15, USP9X, WASL, WBP1, WDR5, WWP1, XAB2, XPA, XPO1, XPO5, YY1, ZBED5, ZMIZ1, ZMYM2, ZNF365, ZNF423, ZNF512B, ZNF521, ZNF638, ZNF8
Column: tp201630x6.xls-nodes_attributes_final_txt-node; tp201630x8.xlsx-PPI_320_overlap-PPI_320
Caption: Click here for additional data file

Genes (29): AP3B1, ARIH1, CHAMP1, CTNNB1, DDX3X, GATAD2B, GRB14, HIVEP2, IQSEC2, LRP2, MAP3K1, MECP2, MTF1, MYT1L, PDHA1, PHIP, SCN2A, SETBP1, SETD5, SETDB2, SLC6A1, STXBP1, SYNCRIP, SYNGAP1, TMPRSS12, TUBA1A, WAC, ZMYM6, ZNF292
Column: tp201630x8.xlsx-ID_DN_LGD-CHD2
Caption: Click here for additional data file

Genes (92): ACKR1, ADGRL2, ALMS1, ATG12, BCAT1, BLNK, BLTP1, BRPF1, BTNL2, CCDC39, CELF2, CLCN1, CNTN3, CRYBG3, CUZD1, DAGLB, DDHD2, DLG2, DNAH9, DPYD, DUOXA2, EPHA2, EPYC, ESAM, FLAD1, GLIPR1L2, GTPBP3, H1-4, HIVEP3, HSP90AA1, HSPA8, ITSN1, KCNU1, KDM5C, KLHDC1, KLHL17, LAMA2, MARK4, MGME1, MIF, MKI67, MOV10, MYH7B, MYH9, NAP1L2, NCKIPSD, NEB, NIPAL3, NIPBL, NLRC5, NR2E3, NUP214, NUP54, PAQR9, PCDHAC2, PHF7, PIK3C2B, POGZ, PRDX6, PRRC2A, PSPC1, RARG, RASSF5, RB1CC1, SERPINI1, SHANK1, SMARCC2, SSBP3, ST3GAL6, STAP2, SYNGAP1, SZT2, TAF13, TENM1, TLK1, TMEM201, TNRC18, TP53I13, TRH, TTC28, UFL1, URB2, VIRMA, VPS13C, XPOT, XPR1, YTHDC1, ZDHHC5, ZEB1, ZMYND11, ZNF407, ZNF607
Column: tp201630x8.xlsx-SCZ_DN_LGD-SCN2A
Caption: Click here for additional data file

Genes (351): ACACB, ACOX2, ADAM33, ADAMTS9, ADCY9, ADGRB1, ADNP, AFM, AHDC1, AKAP9, AMBP, AMOTL1, ANK2, ANKFN1, ANKRD11, ANO5, ANO9, APBB1, ARHGAP30, ARHGAP5, ARID1B, ARVCF, ASAH2, ASH1L, ATP10D, ATP1A1, ATP1B1, B4GALNT1, BAZ2B, BCL11A, BLTP2, BNIP1, BRCA1, BRF2, BRWD1, BST2, BTAF1, BTBD9, BTN1A1, C10orf90, C11orf24, CACNA2D3, CAPN8, CASP8AP2, CBX4, CC2D1A, CCDC171, CCDC66, CCDC87, CCPG1, CDAN1, CDC23, CDC42BPB, CEP295, CFAP410, CHD1, CHD2, CIC, CMPK2, CNOT3, COL25A1, COL5A3, COL6A6, CPD, CSDE1, CSMD2, CSTF2T, CTCF, CTNNA3, CTNNB1, CTTNBP2, CUBN, CUL3, CYP27C1, DDX3X, DDX60, DHX29, DIP2A, DIP2C, DLL1, DNAH5, DNMT3A, DOCK5, DOT1L, DSCAM, DSCAML1, DSG3, DST, DVL3, DYRK1A, ECE1, ECM2, EFCAB5, EIF2AK2, ELAVL2, ENTR1, EPHB2, ETFB, FAM168B, FAM8A1, FAM91A1, FARP1, FBH1, FBXO11, FBXW11, FCRL6, FER1L5, FLG, FOXP1, FREM3, GALNT18, GIGYF1, GIGYF2, GIMAP8, GOLGA5, GOPC, GPRIN1, GRAMD2A, GRIN2B, HECTD1, HIVEP3, HOXD1, ICE2, IFI30, IFI44L, IFNA10, IFT88, IGSF3, IL17RA, IL3, ILF2, INTS6, IQGAP2, IRF2BPL, JAKMIP1, KAT2B, KAT6A, KATNAL2, KDM5B, KDM6B, KIAA0232, KIF21A, KIR2DL2, KLB, KLHDC10, KMT2A, KMT2C, KMT2E, KMT5B, L1CAM, LARP4B, LIG3, LMTK3, LRFN2, LRP2, LRP6, LRRFIP1, LTN1, MAP3K14, MBD5, MDN1, MED13, MED13L, MEGF6, MEMO1, METTL26, MFRP, MLANA, MORC3, MOV10, MPHOSPH8, MSL2, MTUS1, MUC21, MUC5B, MYH10, MYH2, MYO1E, NACC1, NAPRT, NAXD, NBEA, NCKAP1, NDST4, NEDD9, NF1, NFE2L3, NFIA, NFIB, NFKBIL1, NIN, NINL, NMT1, NOP53, NOTCH1, NR3C2, NRXN1, NUAK1, NUDT17, NXPE4, OLFM3, OR10Z1, OR2T10, OR4C11, OR52M1, OSBPL8, P2RX5, PAFAH1B2, PARD3B, PAX5, PCDHA13, PCOLCE, PCSK2, PDCD1, PER2, PFKFB2, PFKL, PHF2, PHF21A, PHF3, PHF7, PINK1, PLCD4, PLEKHO1, PNPLA7, POGZ, POLRMT, PPM1D, PPP2R5D, PRSS38, PSD3, PSMD12, PTK7, PTPN13, RAB2A, RAD21L1, RAI1, RANBP2, RCBTB1, REXO1, RIMS1, RIPPLY1, RNF146, RNF213, RNF38, RO60, RP1L1, RPAP1, RPS6KA3, RUNDC1, RUNDC3B, S100G, SCAMP2, SCN2A, SCNN1D, SCP2, SCUBE2, SETBP1, SETD2, SH2B1, SHANK2, SIK3, SKIDA1, SLC25A39, SLC25A6, SLC33A2, SLC38A3, SLC6A8, SLC7A7, SMAP2, SORBS1, SPAG9, SPAST, SPATA13, SPDYC, SPEN, SPINK5, SPTBN1, SRCAP, STAM, STARD10, STARD9, SUCLG2, SUFU, SYNGAP1, TANC2, TBC1D23, TBL1XR1, TBR1, TCF7L2, TECTA, TERF2, THAP5, THSD7A, TLK2, TM4SF19, TMEM39B, TNFRSF8, TNRC18, TNRC6B, TOR1AIP2, TPTE, TRIM17, TRIP12, TRPM3, TRPM5, TSPAN17, TSPAN4, TUSC1, TYW5, UBAP2L, UBN2, UBR3, UBR5, UGT1A1, UGT1A10, UGT1A3, UGT1A4, UGT1A5, UGT1A6, UGT1A7, UGT1A8, UGT1A9, UNC79, UNC80, UPF3B, URB1, USP15, USP29, USP45, VAV3, VCP, VSIG4, WAC, WDFY3, WDR33, WNT7B, WNT9A, XKR6, YTHDC1, ZBED11, ZC3H4, ZFHX3, ZFP2, ZFYVE26, ZMYND11, ZNF490, ZNF598, ZNF614, ZNF853, ZWILCH
Column: tp201630x8.xlsx-ASD_DN_LGD-CHD8
Caption: Click here for additional data file

Genes (26): ADNP, ANK2, ANKRD11, ARID1B, CHD2, DIP2A, DSCAM, DYRK1A, FOXP1, GIGYF1, GRIN2B, KATNAL2, KDM5B, KDM6B, KMT2E, MED13L, NCKAP1, PHF2, POGZ, RIMS1, SCN2A, TBR1, TCF7L2, TNRC6B, WAC, WDFY3
Column: tp201630x8.xlsx-ASD_DN_rLGD-CHD8
Caption: Click here for additional data file

Genes (31): ANK2, APH1A, ARID1B, ASH1L, ASXL3, BCL11A, CACNA2D3, CHD8, CTTNBP2, CUL3, DYRK1A, ETFB, GABRB3, GRIN2B, KATNAL2, KMT2C, KMT5B, MIB1, MYO9B, MYT1L, NAA15, NR3C2, POGZ, PTEN, RELN, SCN2A, SETD5, SYNGAP1, TBR1, TRIO, VIL1
Column: tp201630x8.xlsx-ASD_FDR0_1-ADNP
Caption: Click here for additional data file

Genes (48): ANK2, ANKRD11, APH1A, ARID1B, ASH1L, ASXL3, BCL11A, CACNA2D3, CHD2, CHD8, CTTNBP2, CUL3, DIP2A, DSCAM, DYRK1A, ETFB, FOXP1, GABRB3, GIGYF1, GRIN2B, KATNAL2, KDM5B, KDM6B, KMT2C, KMT2E, KMT5B, MED13L, MIB1, MYO9B, MYT1L, NAA15, NCKAP1, NR3C2, PHF2, POGZ, PTEN, RELN, RIMS1, SCN2A, SETD5, SYNGAP1, TBR1, TCF7L2, TNRC6B, TRIO, VIL1, WAC, WDFY3
Column: tp201630x8.xlsx-ASD_rLGD_FDR-ADNP
Caption: Click here for additional data file

Genes (37): ABCE1, AP1G1, AR, BAMBI, BRCA1, C1QA, C4B, COL4A1, CR1, CR2, CREBBP, EEF1A1, EP300, ERBIN, ESR1, FN1, ITPR1, ITPR2, JUN, MEX3B, MYO10, NDE1, PAFAH1B1, PBK, RPL28, SMAD1, SMAD2, SMAD3, SMAD4, SNUPN, SUMO2, TGFBR1, TP53, TUBG1, UBC, UBE2I, WWP1
Column: tp201630x8.xlsx-PPI_37_overlap-PPI_37
Caption: Click here for additional data file

Paper: PMC4872454
